Paper: PMC6383220
Gene lists read by software from the paper's tables and supplementary files (Rummagene). Names were converted to human gene symbols, whatever the organism studied; row order is not kept.

Column: 13068_2019_1377_MOESM1_ESM.xlsx-Sheet1-Unnamed_1
Caption: Due to the incomplete annotation of P. pastoris genome, the P. pastoris GS**1**  Additional file 1: Table S1. Predicted ribosomal protein genes of P. pastoris GS115
Genes (57): FAU RPL22 RPL13 RPL14 RPS29 RPL32 RPL23 RPL12 RPS9 RPS21 RPL24 RPL35 RPS3 RPS18 RPL7 RPS13 RPL26 RPL29 RPL21 RPL38 RPL15 RPS10 RPS16 RPL37 RPS17 RPL10 RPS24 RPS5 RPS20 RPL11 RPS27A RPL36 RPL30 RPS14 RPS4X RPS8 RPL39 UBA52 RPL31 RPS7 RPL17 RPS25 RPS15 RPL5 RPL18 RPL19 RPL4 RPL3 RPS19 RPL34 RPLP0 RPS23 RPS26 RPS2 RPS11 RPS12 RPL28
